Source: Rummagene, which extracts columns of genes from supplementary tables. Genes are given as human symbols even where the study used another organism, and not in the table's order.

Genes (21): ACSL3 AHR CA2 CAPS2 CEBPD COBL CPNE8 HBP1 KCNJ3 KIFAP3 LRRN1 MDGA2 MLF1 MSI2 NR4A2 RBM41 SELENOI SLC66A1 TRPM5 TXNL1 VLDLR
Column: mmc3.xlsx-Sheet1-Unnamed_1

Paper: PMC12005294
